Gene lists read by software from the paper's tables and supplementary files (Rummagene). Names were converted to human gene symbols, whatever the organism studied; row order is not kept.

Genes (6): DYNC1H1 DNAH9 DNAH1 DYNC2H1 DNAH10 DNAH2
Column: msw213.nxml--Unnamed_4
Caption: and Chlamydomonas reinhardtii are given using their old nomenclature for better orientation (see also **table 1**)  Name translating schemes for major model organismsSea urchinDYNC1H1DYNC2H1DNAH15DNAH5DNAH8DNAH9DNAH10DNAH2DNAH7DNAH4DNAH3DNAH12DNAH1DNAH6DNAH14—

Genes (5): DNAH10 DNAH1 DNAH2 DYNC2H1 DYNC1H1
Column: msw213.nxml--Unnamed_5

Paper: PMC5100056
